Gene lists read by software from the paper's tables and supplementary files (Rummagene). Names were converted to human gene symbols, whatever the organism studied; row order is not kept.

Genes (9): ATF7, DIP2A, RSPO2, COL24A1, SP1, BIRC6, NEDD4L, JAG1, MACROD2
Column: ijms-18-02529.nxml--miRNA_ID
Caption: of genetic variants in 457 putative target genes of miR-196a-2 with FN-BMD and LS-BMD. **Table 1**  Putative target genes of miR-196a-2 (3p and 5p) that are associated with FN-BMD and LS-BMD. Leading SNPs within each target gene associated with BMD in GEFOS GWAS data are shown. Significantly associated genes, after Bonferroni correction for multiple testing (p-value <7.0 × 10−6), are depicted in boldmiR-196a-3pMACROD2SP1JAG1ATF7miR-196a-5pNEDD4LBIRC6COL24A1RSPO2DIP2A

Paper: PMC5751132
